Paper: PMC3063577
Source: Rummagene, which extracts columns of genes from supplementary tables. Genes are given as human symbols even where the study used another organism, and not in the table's order.

Column: 13402_2011_Article_19.nxml--Protein_name
Caption: PhosphoScan analysis identified 42**1**  Top 50 phospho-peptides identified (number of phospho peptides corresponding to the specific protein is reported. For complete list and exact phosphorylation sites, see suppl. Table 1)Cdc2CDK2CDK3SykSHIPPAGPRP4LynIg-betaHckWASPSHP-1Btkcofilin 1SgK223LANP-LPKCDGCET2HSP90BGSK3AGSK3Bp38-alphahnRNP A1GRF-1SPTBN1SPTBN1 iso2PLCG2DYRK1ALckHSP90ABlkIRAPDDX3PL10Cbl-bBCAPDok3ANXA2VIML-plastinENO1PIK3R1DYRK1BSrcFynYeshnRNP 2H9hnRNP UhnRNP U iso2PAI-RBP1
Genes (26): ANP32E, ANXA2, ARHGAP35, CBLB, CD79B, CDK2, CDK3, DDX3X, DYRK1A, DYRK1B, ENO1, GCSAM, GSK3A, GSK3B, HSP90AA1, HSP90AB1, INPP5D, PIK3R1, PLCG2, PRKCD, PTPN6, SERBP1, SPTBN1, VIM, WAS, YES1

Column: 13402_2011_19_MOESM4_ESM.xls-Foglio1-Supplemental_table_4
Caption: also shows the highest number of phospho-peptides belonging to the BCR pathway (Supplemental Table **4**)  Number of identified phospho-peptides corresponding to members of the KEGG BCR pathway in the four tested MCL cell lines.. (XLS 10 kb)
Genes (11): CD19, CD22, CD72, CD79B, GSK3B, INPP5D, PIK3CD, PIK3R1, PLCG2, PTPN6, VAV1

Column: 13402_2011_19_MOESM4_ESM.xls-Foglio1-Unnamed_1
Genes (15): BTK, CD19, CD22, CD72, CD79A, CD79B, GSK3B, INPP5D, LYN, PIK3CD, PIK3R1, PLCG2, PTPN6, SYK, VAV1

Column: 13402_2011_19_MOESM1_ESM.xls-S1-Gene_Names
Caption: PhosphoScan analysis identified 42**1**  Complete list of peptides and complete MS information. (XLS 487 kb)
Genes (242): ABLIM1, ACTN4, AGTRAP, AHCY, AKAP11, ANP32E, ANXA2, APEX1, ARAP2, ARHGAP27, ARHGAP35, ARRB2, ATP13A1, BAP1, BCAR1, BCR, BLK, BTK, BYSL, CBL, CBLB, CD19, CD22, CD2AP, CD37, CD5, CD72, CD79A, CD79B, CD84, CDK17, CDK2, CDK5, CDKL5, CDV3, CFL1, CIRBP, CLEC17A, CLNS1A, CLTC, COPA, COQ9, DAPP1, DCP1B, DCTN2, DDX20, DDX3X, DHX15, DHX9, DNAJA1, DNMT1, DOK3, DPF2, DYNC1H1, DYRK1A, EEF1B2, EIF3B, EML4, ENO1, EPB41, EPRS1, ERLEC1, ESYT1, EVL, FADS2, FAM13B, FASN, FCMR, FCRL3, FERMT3, FGR, FXR1, G3BP1, G3BP2, G6PD, GAB1, GAPT, GATAD2B, GCSAM, GDI2, GEMIN8, GIT1, GSTP1, HCK, HCLS1, HDAC11, HGS, HIPK3, HNRNPA0, HNRNPA1, HNRNPA2B1, HNRNPA3, HNRNPC, HNRNPH3, HNRNPK, HNRNPM, HNRNPU, HP1BP3, HSP90AA1, HSP90AB1, HSPA4, IKZF3, ILF3, INPP5D, INPPL1, IQGAP1, ITSN2, JAK2, KANSL1, KAT2A, LAIR1, LAMTOR1, LAS1L, LAT2, LAX1, LCK, LCP1, LDB3, LDHA, LILRB4, LIME1, LMO7, LNPEP, LYN, MAGOH, MAP1B, MAPK1, MAPK12, MAPK14, MAPK3, MAPK7, MCM2, MDH2, MID2, MIEF2, MPP3, MPZL1, NCK1, NEDD9, NFYA, NHLRC2, NSFL1C, NUCKS1, NUDCD3, NUDT5, PAG1, PALM2AKAP2, PAPSS1, PCDHA6, PDLIM1, PDXDC1, PFN1, PI4KA, PIK3AP1, PIK3CD, PIK3R1, PKM, PLCG2, PLRG1, PPP1CB, PPP1R11, PRAG1, PREP, PRKCD, PRP4K, PRPF31, PRRC2B, PRRC2C, PSME4, PTPN11, PTPN18, PTPN6, PTPRA, PTTG1IP, RAB9A, RAN, RBM3, RBM4, RBP2, RCC2, RNASEH2A, RPL29, RPL4, RPS10, RPS13, RPS3, RRP12, SASH3, SEPTIN9, SERBP1, SF3A3, SFPQ, SH2D3C, SHC1, SIT1, SLAMF1, SLAMF6, SLC17A6, SMC1A, SNAP23, SPTAN1, SPTBN1, SRSF1, SRSF9, SSBP1, SSRP1, STAM2, STAT3, SUGP1, SYCP1, SYK, TARS1, TCP1, TENT4A, TKT, TLN1, TMEM192, TNK2, TNS3, TOX3, TPP2, TRA2B, TRIM28, TRIM29, TWF2, TXNRD1, TYK2, UBA1, UBAP2, UBAP2L, UPF1, VARS1, VASP, VAV1, VIM, WAS, WASL, WDR1, WDR70, YBX1, ZDBF2, ZFC3H1

Column: 13402_2011_19_MOESM1_ESM.xls-S1-PhosphoSitePlus_Names
Caption: PhosphoScan analysis identified 42**1**  Complete list of peptides and complete MS information. (XLS 487 kb)
Genes (175): ACTN4, AGTRAP, AHCY, AKAP11, ANP32E, ANXA2, APEX1, ARAP2, ARHGAP27, ARHGAP35, ARRB2, ATP13A1, BAP1, BCAR1, BDP1, BYSL, CBLB, CD19, CD22, CD2AP, CD37, CD5, CD72, CD79B, CD84, CDK17, CDK2, CDK5, CIRBP, CLEC17A, CLTC, COPA, COQ9, DAPP1, DDX20, DDX3X, DHX15, DHX9, DNAJA1, DNMT1, DYNC1H1, DYRK1A, EML4, ENO1, EPB41, EPRS1, ERLEC1, ESYT1, EVL, FADS2, FAM13B, FASN, FCMR, FERMT3, FXR1, G3BP1, G3BP2, G6PD, GAPT, GCSAM, GDI2, GEMIN8, GIT1, GSTP1, HDAC11, HIPK3, HP1BP3, HSP90AA1, HSP90AB1, INPP5D, INPPL1, IQGAP1, ITSN2, LAIR1, LAT2, LAX1, LDB3, LDHA, LILRB4, LIME1, LMO7, MAGOH, MAP1B, MAPK1, MAPK3, MAPK7, MCM2, MDH2, MID2, MIEF2, MPP3, MPZL1, NFYA, NHLRC2, NSFL1C, NUCKS1, NUDCD3, NUDT5, PALM2AKAP2, PAPSS1, PCDHA6, PDXDC1, PI4KA, PIK3CD, PIK3R1, PKM, PLCG2, PLRG1, PPP1CB, PPP1R11, PREP, PRKCD, PRPF31, PRRC2B, PRRC2C, PSME4, PTPN6, PTPRA, PTTG1IP, RAB9A, RAN, RBM3, RBM4, RBP2, RCC2, RPL29, RPL4, RPS10, RPS13, RPS3, RRP12, SASH3, SEPTIN9, SERBP1, SF3A3, SIT1, SLAMF1, SLAMF6, SLC17A6, SNAP23, SPTAN1, SPTBN1, SRSF1, SRSF9, SSBP1, SSRP1, STAM2, STAT3, SUGP1, SYCP1, TARS1, TENT4A, TKT, TOX3, TPP2, TRA2B, TRIM28, TRIM29, TWF2, TXNRD1, UBA1, UBAP2, UBAP2L, UPF1, VARS1, VASP, VAV1, VIM, WAS, WASL, WDR1, WDR70, YBX1, ZDBF2, ZFC3H1
